Source: Rummagene, which extracts columns of genes from supplementary tables. Genes are given as human symbols even where the study used another organism, and not in the table's order.

Genes (8): RPL23A, INSL6, UQCRQ, BCKDK, DBT, RPL11, RPS5, RPS10
Column: 13578_2025_Article_1511.nxml-Table_2-Candidate

Paper: PMC12729118
